Paper: PMC4609150 (part 2 of 2)
Gene lists read by software from the paper's tables and supplementary files (Rummagene). Names were converted to human gene symbols, whatever the organism studied; row order is not kept.

Column: 13073_2015_228_MOESM2_ESM.xlsx-RGS22-Gene
Genes (345): ABCG2 ACACB ACADSB ACTL8 ADCY9 ADGB ADGRB3 AFF3 AGBL2 AGPS AHCYL1 AHSA1 ALG3 AMIGO2 ANP32B APH1A APH1B APIP APPL2 ARF1 ARF4 ARHGAP24 ARPC4 ATF7 ATG101 ATP1A2 ATP5MC3 ATP5MF ATP5MJ ATP9B B3GNT4 BAZ2B BBS1 BBS4 BCL2 BMP5 BOLA1 BTBD8 BUD31 BYSL C2CD5 C9orf40 CACNA1F CACYBP CALR CARM1 CASQ2 CAVIN2 CBX7 CCDC134 CCDC170 CCNE1 CCT3 CCT5 CD24 CDC14A CDC20 CDC25A CDK2AP1 CDKL2 CDKN1B CDON CENPN CEP290 CEP68 CKAP4 CKS2 CLK1 CMC2 COX6B1 CREBL2 CRY2 CSPG5 CSTB CTC1 CTDSP2 CYP2E1 DAP DBN1 DDOST DDT DNALI1 DNPH1 DOCK1 DPM3 DST DYNC2H1 EBP ECE2 EFNA4 EIF3K EIF4A2 EN1 ENO1 ENY2 EPB41L5 EPRS1 ETAA1 ETNK1 EXO1 EXOSC7 EZH1 EZH2 F8 FARP2 FBL FDPS FH FHL5 FKBP11 FKBPL FRS2 FTSJ1 GAL GATAD1 GLB1 GLRX2 GMDS GOT1 GPI GREB1 GRIA1 GRIK3 GRK6 GUK1 HDGF HDGFL3 HDLBP HEBP2 HERC3 HHEX HIVEP3 HNRNPAB HOMER3 ICE2 IFT20 IFT81 IGF1R IKZF4 ILF2 IRAK4 JAG1 JMJD4 JTB KANSL3 KDELR1 KLHL18 KLHL3 LAD1 LAMA3 LGMN LRCH1 LRRC49 LSM3 MAGED1 MAOA MAP2K3 MAP3K12 MAPKBP1 MDH2 MEA1 MEAK7 MECP2 MED8 MGST3 MIS18A MMRN1 MNX1 MPST MRPL2 MRPL3 MRPL9 MRPS12 MRPS17 MRTFB MYO10 NDUFA6 NDUFB11 NDUFB2 NDUFS5 NDUFS6 NME1 NMU NPY1R NR1I3 NR2E3 NRIP1 NT5DC2 NUDT1 NUDT4 OXSM PAN2 PAX1 PCMTD2 PDCD5 PDIA4 PDIA6 PDXK PES1 PFDN2 PFKFB1 PIEZO2 PITX1 PLAT PLSCR4 PMM2 PODXL2 POLI POLR1C POLR3D POMP POP7 PPIB PRCC PRDX4 PRDX6 PRKAB1 PSMB4 PSMC2 PSMC4 PSMD6 PSPH PTPN13 PTPN9 PTRH2 PWP2 PYCR1 QPCTL R3HDM2 RAB4A RAG1 RAN RANBP1 RASSF8 RBM34 RERE REV1 RFC2 RGS5 RHEB RIC8B RLN2 RNF187 RPGR RPL27 RPL37 RPN1 RPP40 RPS10 RPS12 RPS16 RPS6KA5 S100A11 SAXO6 SCN7A SCUBE2 SDF2L1 SEC13 SEC61A1 SEC61B SEC61G SEPTIN10 SETBP1 SF3B4 SF3B5 SFT2D2 SH3BGRL3 SLC12A8 SLC24A1 SLC31A1 SLC39A6 SLC39A7 SLC7A2 SLC7A4 SLCO1C1 SMARCB1 SMCO4 SMPD3 SNRPC SNRPD2 SNRPE SNRPG SNX1 SOX5 SPG11 SRD5A1 SRM SRPRB SSBP1 SSR2 ST7L STARD13 STXBP3 SUMO3 SUPT5H TAF11 TAGLN2 TARS1 TBC1D8 TEK TFB2M TGFBR3 THAP10 THOC7 THSD4 TIMM17A TIMM8B TMA7 TMED9 TMEM147 TMEM255A TMEM258 TMSB10 TOMM22 TOMM40 TOR3A TPO TRAIP TRAK1 TRIM66 TRIP13 TTBK2 TTC13 TUBA1C TUBB TXN U2AF1 UCK2 UGCG UQCRFS1 VPS39 VPS72 WDR19 WDR47 WDTC1 YKT6 ZNF132 ZNF211 ZNF236 ZNF280D ZNF516 ZNF552 ZNF587 ZNF672 ZNF747

Column: 13073_2015_228_MOESM2_ESM.xlsx-RIMS1-Gene
Genes (285): ABCC1 ABCC10 ABCD1 ABHD6 ACADSB ADGRB3 ADRA2A AFF4 AGGF1 AHNAK AIM2 AKAP12 ALG3 ANKFY1 ANKRA2 APC APH1B APOBEC3A APOO APPL2 ARID1A ASGR1 ATF7 ATG2B ATG7 ATP5MC3 ATP5MF ATP6V1F AUP1 B4GALT2 BAK1 BANF1 BCAP31 BCL2A1 BCLAF1 BIRC5 BMPR1B C11orf68 C6orf15 CACNA1D CACNA2D1 CACNA2D2 CARF CBR3 CBS CCDC22 CCL20 CCNG1 CCP110 CDC20 CDCA3 CDKN2AIP CENPM CEP68 CFAP43 CFL1 CHAC1 CHRD CLIC1 CNPY2 CNPY3 COQ7 COX7A2 CREBBP CRELD2 CSNK2B CTC1 CTSA CTSV CXCL10 CYBRD1 CYP2A6 DELE1 DHX29 DIXDC1 DNAH9 DNPH1 DPP6 DRAP1 DRG1 DUS1L DYNC2H1 ECE2 EIF6 ERBIN ERCC8 ERH ETV7 FAM50A FBXO38 FBXW11 FEM1B FKBP1A FRY FTH1 FZD4 GABRB3 GALNT10 GAPDH GCC2 GRIN2D GRN H2AZ1 HLA-F HNRNPL HSD17B4 IFI30 IFT38 IFT81 IFT88 IGSF9B ISG15 ISG20 KATNIP KDELR1 KDSR KIAA0753 KIDINS220 KIF3A KMT2A LAD1 LAG3 LAMTOR5 LARS1 LILRA5 LIN37 LPO LRIG1 LRRC49 LSR LYST LZTFL1 MACIR MAD2L1BP MAGI1 MAML1 MAN2B1 MAP2K4 MAP3K20 MAP4K3 MAPT MARF1 MEA1 MED1 MED8 METTL16 MFAP3 MPDZ MPHOSPH8 MRPL2 MRPS18A MRPS18C MRPS27 MRTFB MTMR9 MTREX NAV3 NCBP3 NDE1 NDNF NDUFA8 NDUFB11 NDUFS3 NDUFS5 NDUFS6 NEDD4 NFKBIE NME1 P2RY6 PAFAH1B1 PAPPA2 PARP12 PDE10A PDE8B PEX12 PGR PIP4K2B PJA2 PLSCR4 POLR1C POLR2A POLR2F POMP PPIE PPP2R5D PPWD1 PQBP1 PRDM2 PRPF8 PSCA PSMA3 PSMA4 PSMA5 PSMB10 PSMB4 PSMB5 PSMB7 PSMC3 PSMC4 PSME2 PSRC1 PTPN21 PTPRG PTPRT RAB11FIP2 RABEP1 RABGAP1 RAD17 RAD50 RAD51D RAP2B RASSF4 RBL2 RBX1 RECK RHBDD3 RIC8B RNF7 RPGR RPN1 RTL8A S100A11 SAXO6 SCN7A SCO2 SEC13 SEC61B SEC61G SEPTIN10 SETBP1 SHPK SLC11A1 SLC15A3 SLC25A46 SLC38A12 SLC5A7 SLC6A8 SLC7A2 SLK SMAD5 SNRK SNRPB SNRPC SNRPG SOCS1 SPATA6 SRPK3 SRPRB SUMO3 TAF1 TAF11 TAPBP TBCC TIMM10 TIMP3 TMEM132A TMEM147 TMEM161A TMEM258 TMSB10 TOMM22 TP53BP1 TPMT TRAK1 TRAPPC11 TRIM23 TRIM66 TTBK2 TTC19 TUBA1C TUBB TXN UBE2C UPP1 UQCRC2 USP7 UST VPS13C VPS39 WDR19 ZBTB16 ZFPM2 ZMAT5 ZNF107 ZNF214

Column: 13073_2015_228_MOESM2_ESM.xlsx-TMPRSS15-Gene
Genes (28): AKAP9 ATRX BSG C1QB CHD8 COX5A CSTB DCPS ENO1 GCC2 GPX1 HIGD2A KMT2A LRFN4 MFSD12 PTMA RBL2 SCAF11 SCO2 SETBP1 SH3BGRL3 TAF1 TMEM147 TMSB10 TRAPPC11 VKORC1 ZNF175 ZNF550

Column: 13073_2015_228_MOESM2_ESM.xlsx-TP53-Gene
Genes (1551): AARS1 ABAT ABCA3 ABCC4 ABCC8 ABCD1 ABCD3 ABCF1 ABCG2 ABLIM3 ACADSB ACAT2 ACBD4 ACE2 ACOT7 ACOT9 ACSM1 ACTB ACTL6A ACTL8 ACTR3 ADA ADAM19 ADAMDEC1 ADCY1 ADCY6 ADCY7 ADCY9 ADD1 ADGRB2 ADGRE2 ADGRG1 ADGRG6 ADIRF ADM ADSL AFF3 AFTPH AGBL2 AGGF1 AGR2 AGTPBP1 AGTR1 AHNAK AHSA1 AIM2 AKAP10 AKAP9 ALAD ALDH3A2 ALDH6A1 ALG3 AMD1 AMFR ANGEL2 ANKMY1 ANKRA2 ANKS1B ANP32B ANXA6 ANXA9 AP1B1 AP2B1 AP2M1 APBA2 APBB3 APEX2 APH1B APOBEC3A APOBEC3B APOC1 APPBP2 APPL2 AQP9 ARFIP1 ARFIP2 ARHGAP11A ARL1 ARL3 ARL4C ARMC9 ARMCX2 ARMCX5 ARPC1B ARPC2 ARPC5 ARPC5L ART3 ASAH1 ASB13 ASB8 ASF1B ASNS ASPM ASS1 ASTN2 ATAD3A ATF4 ATG14 ATG2B ATG3 ATG5 ATP11B ATP1A2 ATP1B3 ATP5F1C ATP5MC3 ATP6V1G2 ATP7B ATP8B1 ATP9B ATPAF2 ATRIP AUNIP AURKA AURKB AVEN AZU1 B3GAT1 B3GNT3 B3GNT4 B4GALT5 BACE2 BAG1 BAIAP3 BAK1 BARX1 BBOF1 BBS1 BBS10 BBS4 BCAM BCAS1 BCAS3 BCAT1 BCAT2 BCL11A BCL11B BCL2 BCL2A1 BECN1 BID BIN2 BIRC5 BLM BMAL2 BMERB1 BMPR1B BMS1 BORA BRD8 BSN BTD BTF3 BTG2 BTG3 BTRC BUB1 BUB1B BYSL C11orf58 C12orf43 C14orf93 C1orf174 C1orf21 C2 C2CD5 C3orf18 C3orf52 C5 C5AR2 C5orf15 C9orf40 CA9 CACNA1D CACNA1F CACNA2D2 CACYBP CAD CALCOCO1 CALR CALU CAMKV CAMLG CAMTA2 CARD10 CARD9 CARF CARM1 CASD1 CASP5 CASQ1 CBFB CBS CBX2 CBX7 CCDC106 CCDC170 CCDC40 CCL13 CCL18 CCL2 CCL20 CCL5 CCL7 CCL8 CCNA2 CCNB1 CCNB2 CCND1 CCNE1 CCNE2 CCNG1 CCNG2 CCNH CCNJ CCR1 CCR8 CCT4 CCT5 CCT6A CD163 CD180 CD24 CD38 CD46 CD6 CD68 CD7 CD72 CD80 CD83 CD86 CDC123 CDC20 CDC25A CDC25B CDC42EP1 CDC6 CDC7 CDCA3 CDCA8 CDH3 CDK2AP1 CDK4 CDKL3 CDKN2A CDKN3 CDON CDT1 CEBPB CELSR1 CELSR2 CENPA CENPE CENPF CENPI CENPM CENPN CENPO CEP290 CEP55 CEP68 CERT1 CETN3 CFAP20 CFAP43 CFAP44 CFL1 CFLAR CGGBP1 CGRRF1 CHAC1 CHAD CHAF1B CHCHD3 CHD1 CHD3 CHD7 CHEK1 CHEK2 CHFR CHI3L1 CHIC2 CHN1 CHRD CHRNA5 CHST11 CHST2 CIAPIN1 CIB2 CIRBP CISD1 CISH CITED1 CKM CKS1B CKS2 CLBA1 CLCN4 CLCN5 CLDN14 CLEC7A CLGN CLSTN2 CMC2 CNNM3 CNOT8 COA3 COA7 COASY COG2 COG7 COL11A2 COL4A4 COLGALT1 COMMD10 COQ3 COQ6 COQ7 COQ9 CORO1C COTL1 COX11 COX5A COX6C CPA3 CPA4 CPB1 CPEB3 CRABP1 CRBN CREBL2 CRIP1 CRY2 CSAD CSE1L CSK CSNK1A1 CSNK1G3 CSNK2A2 CSRP2 CST3 CST5 CSTB CTC1 CTLA4 CTPS1 CTR9 CTRL CTSA CTSB CTSC CTSL CTSO CTSS CTSV CTSZ CX3CR1 CXCL10 CXCL11 CXCL8 CXCL9 CXCR6 CYB5R1 CYBRD1 CYCS CYP2A6 CYP4B1 CYRIA CYRIB DACH1 DALRD3 DAPK1 DAZAP1 DAZAP2 DBF4 DBI DCAKD DCLK1 DCLRE1B DCPH1 DCPS DCTN4 DDB2 DDC DDIT4 DDN DDOST DDX19A DDX27 DDX39A DEK DELE1 DEPDC1 DGKZ DHCR7 DHRS12 DHX29 DHX40 DKC1 DKK1 DLG4 DMAC2L DMRT1 DMXL1 DNA2 DNAAF11 DNAAF8 DNAH7 DNAH9 DNAI4 DNAI7 DNAJC11 DNAJC12 DNAJC16 DNAJC9 DNALI1 DNMBP DNMT1 DNMT3A DNMT3B DOC2A DOCK1 DOK1 DONSON DPH2 DPM1 DRC3 DSC2 DSCC1 DSN1 DTX3 DUSP2 DUSP9 DVL3 DYNC2H1 DYNC2I1 DYNC2LI1 DYSF DZANK1 DZIP3 E2F1 E2F2 E2F3 E2F4 E2F8 EBP ECE2 ECEL1 ECI2 EDA2R EDEM3 EED EFCAB6 EFCC1 EFHC1 EGFL6 EID1 EIF2S2 EIF4B EIF4EBP1 EIF4G1 ELF5 ELOVL1 EMC8 EML2 EML4 EMX1 EN1 ENO1 ENTPD5 ENY2 EPB41L5 EPHB2 EPHB6 EPHX2 ERBB3 ERBB4 ERBIN ERCC6L ESPL1 ESR1 EVL EXO1 EXT1 EZH1 EZH2 F5 F7 FAAH FABP5 FABP7 FAF1 FAM120A FAM204A FAM234B FANCA FANCI FARP2 FBP1 FBXL2 FBXL5 FBXL7 FBXO21 FBXO3 FBXO38 FBXO5 FBXW4 FCHO1 FDPS FEM1C FEN1 FIRRM FKBP1A FLNA FLNB FLVCR2 FMO5 FNDC3B FOLH1 FOSL1 FOXA1 FOXM1 FOXN1 FOXP3 FPGT FPR2 FPR3 FRAT1 FRS2 FRY FSCN2 FTL FUCA1 FUT3 FUT4 FUT8 FUZ FYCO1 FZD9 G6PC3 G6PD GABBR2 GABRQ GAL GALC GALNS GAMT GAPDH GART GATA3 GATA6 GATAD1 GATAD2A GBP1 GDAP1 GDF15 GDI2 GFRA1 GFRA3 GGH GGNBP2 GIGYF2 GIN1 GINS1 GINS3 GINS4 GIPR GLCE GLI3 GLRB GLRX3 GLS2 GLT8D1 GLUD1 GLUD2 GMDS GMNN GMPR2 GMPS GNAS GNL2 GP2 GPD1L GPI GPN1 GPR135 GPR19 GPR3 GPRC5B GPSM2 GRAMD1C GREB1 GRIA2 GRIK3 GRK6 GSTCD GSTM3 GSTP1 GTPBP4 GTPBP8 GTSE1 GUCA1A GZMB H2AX H2AZ1 H2BC11 HBP1 HCCS HDAC11 HDAC2 HDGF HEBP1 HEMK1 HEMK2 HEXIM1 HHAT HIF1A HIGD1B HIRA HJURP HK3 HLA-B HLA-DOB HLA-F HMGA1 HMGB3 HMGCL HMMR HNMT HPN HPSE HRC HSD17B10 HSD17B2 HSD17B4 HSD17B8 HSPA14 HSPA1L HSPD1 HSPE1 HYOU1 ICA1 ICAM1 ICE2 ICOS IDH2 IFI30 IFI44 IFIH1 IFNAR2 IFNG IFRD1 IFT140 IFT38 IFT54 IFT74 IFT88 IGBP1 IGF1R IGF2BP2 IGF2BP3 IGFALS IGFBP4 IKBKB IKZF5 IL12RB1 IL12RB2 IL15RA IL21R IL2RA IL2RG IL32 IL36RN ILF2 IMMT IMPA2 IMPACT INA INAVA INCENP INPP4B INSL3 INTS12 INTS8 IQCH IRAK1 IRS1 IRX5 ITGB7 ITM2C ITPR1 IVD IVNS1ABP IZUMO4 JADE2 JAK3 JMJD6 JOSD1 JPT1 KANSL3 KARS1 KAT6B KATNA1 KATNIP KBTBD4 KCMF1 KCND3 KCNE4 KCNG1 KCNH1 KCNJ10 KCNJ3 KCNK12 KCNK15 KCNK5 KCNN4 KCNQ4 KCTD3 KCTD5 KHDRBS3 KHSRP KIAA0040 KIAA0232 KIAA0319L KIF11 KIF13B KIF14 KIF15 KIF16B KIF18A KIF20A KIF23 KIF2C KIF3A KIF4A KIF5C KIFBP KIFC1 KLHDC2 KLHL41 KLRD1 KPNA2 KRT37 KRT7 KRT81 KRT83 KYNU L1CAM LAD1 LAG3 LAMA3 LAMB2 LAMP3 LAMP5 LANCL1 LBR LCK LCMT2 LCT LDHB LETMD1 LFNG LGMN LILRA3 LILRA5 LILRB1 LILRB2 LILRB4 LIMD2 LIMK1 LMNB1 LMNB2 LMO4 LMX1B LPIN1 LPO LPXN LRBA LRIG1 LRP2 LRP2BP LRP8 LRRC17 LSM2 LSM6 LSR LTA LY6E LYN LYPD1 LYZ LZTFL1 MAB21L4 MACIR MAD2L1 MADD MAG MAGED2 MAGI1 MAGI2 MAGOH MAN2B1 MAN2B2 MAP2K3 MAP2K4 MAP3K1 MAP3K12 MAP4K1 MAP4K4 MAPT MARCO MATN3 MATR3 MCC MCCC1 MCCC2 MCF2L2 MCM2 MCM3 MCM4 MCM5 MCM6 MCM7 MCUR1 ME1 ME2 MEAK7 MED7 MED8 MEF2D MEGF9 MELK MEMO1 METTL25B MFAP3 MICAL3 MICALL1 MICU2 MID1 MINDY1 MIS18A MISP MKI67 MLPH MMP1 MMP12 MNMIP1 MOAP1 MORC2 MPHOSPH10 MPHOSPH6 MPHOSPH8 MPP2 MPPE1 MPZL2 MRAS MRFAP1L1 MRGBP MRPL11 MRPL13 MRPL15 MRPL2 MRPS17 MRPS22 MRPS27 MRPS30 MRTFB MSH3 MSH6 MSN MT1H MTA2 MTERF3 MTFR1 MTHFD2 MTMR2 MTMR9 MVD MX2 MYB MYBL2 MYG1 MYLIP MYO10 MYO1E MYO5C MYO9B MYOZ3 MZF1 NABP1 NAE1 NARF NASP NAT1 NAV3 NBEA NCAPD2 NCAPG NCAPG2 NCAPH NCF2 NCK1 NCK2 NDC80 NDFIP1 NDRG1 NDUFA5 NDUFA9 NEBL NECTIN1 NEIL3 NEK11 NELFCD NETO2 NFATC4 NFIL3 NFKBIE NIP7 NISCH NKAIN1 NMB NME5 NMI NOL10 NOS1AP NOVA1 NPAS1 NPEPPS NPL NPY1R NR2E3 NR4A2 NRBF2 NRBP1 NRDC NRIP1 NT5C2 NT5DC2 NTAN1 NUBPL NUDT18 NUDT6 NUMA1 NUP205 NUP93 NUSAP1 NUTF2 NXN NXPH3 NXPH4 OCEL1 ODC1 ODR4 OIP5 OLAH OPN3 OPRK1 OR2C1 ORAI3 ORC1 ORC6 OTUD7B P2RX4 P2RY6 PABPC4 PADI2 PAK1IP1 PALM PAN2 PANX1 PARD6B PARP3 PARPBP PATJ PCDH1 PCM1 PCMTD2 PCNA PCNX4 PCSK6 PDCD1LG2 PDCD5 PDE11A PDE6B PDHA1 PDIA4 PDIA5 PDIA6 PDK1 PDK2 PDSS1 PDXK PER2 PEX12 PEX19 PFDN2 PFKP PFN1 PGD PGGT1B PGK1 PGLYRP4 PGPEP1 PGR PHF2 PHF7 PHGDH PIERCE1 PIEZO2 PIGB PIGG PIGH PIGV PILRA PIM2 PIMREG PIP4K2B PIR PITPNB PJA2 PKM PKMYT1 PLA2G10 PLA2G12A PLA2G7 PLAAT1 PLAT PLAUR PLCH1 PLEKHF1 PLK1 PLK4 PLTP PNMA1 PNMA3 PNO1 PNPLA3 PNPLA4 POLA2 POLD1 POLI POLQ POLR1C POLR2D POP1 PPA1 PPARD PPIB PPM1A PPM1G PPP1R26 PPP1R3C PPP2R5D PPP3R1 PRAME PRC1 PRDX4 PREP PRF1 PRICKLE4 PRIM2 PRKAB1 PRKCQ PRKX PRLR PRMT2IP PROM1 PRTN3 PRX PSAT1 PSMA4 PSMA7 PSMB2 PSMB9 PSMC2 PSMD14 PSMD2 PSMD7 PSME4 PSMG1 PSPH PSRC1 PTDSS1 PTGER3 PTK7 PTMA PTP4A2 PTPN2 PTPN22 PTPRT PUM3 PURA PVR PWP2 PYY QDPR QPRT QTMAN R3HDM1 RAB11FIP3 RAB17 RAB6B RABEP1 RACGAP1 RAD17 RAD50 RAD51 RAD51AP1 RAD54B RAD54L RAI2 RALGPS1 RALY RAMP2 RAN RANBP1 RANGAP1 RAP2B RARA RARRES1 RASA1 RASAL1 RASSF4 RBKS RBM15 RBM28 RBM38 RBM5 RCC1 RCOR3 RECQL4 REEP1 REEP5 REPS2 RETREG1 RETREG2 RETREG3 RFC2 RFC3 RFC4 RFWD3 RGS11 RGS12 RGS20 RGS5 RHBDF2 RHBDL1 RHCG RHEB RHOB RHOBTB2 RHOF RIC8B RIN3 RIOX2 RIPK2 RIPK4 RLN2 RMND5B RNASE4 RNASEH1 RNASEH2A RNF103 RNF14 RNF141 RNF24 RPGR RPH3AL RPIA RPL39L RPN1 RPP25 RPP40 RPS27L RPS6KA6 RPS6KB2 RRM2 RRP1B RSAD1 RSAD2 RSU1 RTCA RTL8A RUNX3 S100A11 S100A8 S100A9 S1PR2 SACM1L SALL2 SAP30L SARAF SAXO6 SCCPDH SCN1B SCN7A SCPEP1 SCUBE2 SDC1 SDCBP SEC14L2 SEC61A1 SECISBP2 SEMA3B SEMA3C SEMA3F SEMA3G SEMA7A SERBP1 SERINC1 SERPINA5 SERPINB6 SERPINH1 SESN1 SETBP1 SEZ6L SF3A3 SF3B3 SFT2D2 SGSM2 SH2B2 SH2D2A SH3BGRL3 SH3GL3 SHCBP1 SHMT2 SHPK SIGLEC1 SIGLEC7 SINHCAF SIRPA SIRPG SIRT3 SKAP1 SKP1 SKP2 SLAMF7 SLAMF8 SLC10A3 SLC12A1 SLC12A8 SLC14A2 SLC15A1 SLC15A3 SLC16A10 SLC16A3 SLC16A6 SLC18A2 SLC19A2 SLC22A1 SLC22A5 SLC24A1 SLC25A13 SLC25A32 SLC26A3 SLC27A2 SLC2A5 SLC2A6 SLC30A3 SLC30A5 SLC35A2 SLC35C1 SLC35E3 SLC39A6 SLC39A9 SLC43A3 SLC44A4 SLC4A8 SLC52A2 SLC5A6 SLC6A11 SLC6A16 SLC6A8 SLC7A2 SLC7A4 SLC7A5 SLC7A7 SLC7A8 SLCO5A1 SLURP1 SMAD5 SMARCA4 SMARCB1 SMARCC2 SMARCE1 SMC6 SMCO4 SMG6 SMOX SNAI1 SNRPA SNRPA1 SNRPC SNRPD1 SNRPD3 SNRPG SNX1 SNX3 SOCS1 SOD2 SOX11 SP140 SPACA9 SPAG8 SPATA20 SPATA6 SPATA7 SPC25 SPDL1 SPEF1 SPG11 SPOCK2 SPOP SPTBN4 SRD5A1 SREK1IP1 SRM SRPK1 SSBP2 SSH3 SSRP1 SSTR1 ST14 ST6GAL1 ST8SIA1 STARD13 STAT1 STC2 STIL STIP1 STK16 STK32B STK38 STMN1 STX18 SUMO3 SUOX SUPV3L1 SUV39H1 SUV39H2 SYNCRIP SYNJ2BP SYT1 SYTL2 SZRD1 TACC3 TAF11 TAF5 TAGLN2 TAP1 TAP2 TARS1 TBC1D1 TBC1D12 TBC1D15 TBC1D19 TBC1D31 TBC1D9 TBPL1 TBX3 TCEAL1 TCEAL4 TCF3 TCP1 TCTN1 TCTN2 TDO2 TEAD4 TES TESMIN TET3 TEX10 TEX30 TFF1 TFF3 TFRC TGM1 TGS1 THEMIS2 THOC5 THPO THSD4 THTPA TIGD6 TIMCC TIMM44 TIMM8A TIMM8B TK1 TKT TLE1 TLE3 TLE6 TMBIM4 TMED7 TMEM106B TMEM132A TMEM144 TMEM158 TMEM260 TMEM41B TMEM45A TMEM51 TMEM9B TMPRSS6 TMSB10 TNFRSF10C TNFRSF21 TNFRSF9 TNIP3 TNS2 TOM1L1 TOM1L2 TOMM22 TOMM40 TONSL TOR1AIP1 TPD52L2 TPI1 TPSG1 TPX2 TRAF5 TRAK1 TREM1 TRH TRIM23 TRIM45 TRIM66 TRIM8 TRIP13 TRMU TROAP TRPM8 TRPV2 TSNAXIP1 TSPAN1 TSPAN13 TSPAN31 TSPYL5 TTK TTLL4 TUBA1B TUBA1C TUBA4A TUBB TUBB3 TUBG2 TXNDC15 TXNL4B TYMS TYRO3 U2AF1 UBE2C UBE2E3 UBE2V2 UBE3B UBL3 UCHL1 UCK2 UFD1 UGCG UGP2 ULBP1 ULK4 UPF3B UPK2 UPP1 USB1 USH2A USP39 USP6NL UTP11 UTP14C VAMP2 VAMP4 VCAM1 VEZF1 VGLL1 VIPR1 VPREB3 VPS37B VPS39 VRK1 WARS1 WBP1L WDR12 WDR19 WDR25 WDR3 WDR4 WDR43 WDR6 WDR62 WDR77 WFS1 WNT6 XBP1 XPA XPC XPNPEP1 XPOT XRCC2 XRCC6 YARS1 YBX1 YEATS2 YES1 YWHAQ YWHAZ ZBED2 ZBP1 ZBTB7A ZC3H15 ZCCHC10 ZCCHC4 ZFP2 ZFYVE16 ZMYND10 ZNF124 ZNF132 ZNF174 ZNF197 ZNF214 ZNF226 ZNF236 ZNF280D ZNF287 ZNF302 ZNF44 ZNF442 ZNF446 ZNF484 ZNF493 ZNF500 ZNF516 ZNF552 ZNF571 ZNF587 ZNF629 ZNF671 ZNF695 ZNF747 ZNHIT3 ZPR1 ZSCAN26 ZSCAN32 ZW10 ZWILCH ZWINT

Column: 13073_2015_228_MOESM2_ESM.xlsx-UBR5-Gene
Genes (8): C5AR2 CALCOCO1 CDK2AP1 MTFR1 OR2C1 PRDX4 PSMD7 TCP1

Column: 13073_2015_228_MOESM2_ESM.xlsx-UNC5D-Gene
Genes (47): CBX1 CBX7 CCL16 CLCN6 CORO1C CRY2 CSAD DELE1 DHTKD1 DNMT3A DNMT3B EDNRB FBXO2 FBXO31 FBXO42 FOXA2 FRAT1 GMPS GNA13 GRIA1 LIAS MCM6 ME3 MFN2 MTHFD2 ONECUT2 PINK1 PLEKHA8 PLK4 PSMD11 RRM2 SET SIRT3 SLC31A1 STAMBP STIP1 SYF2 TDG TET3 TMCO6 TMEM80 UBIAD1 WDHD1 XPO1 YWHAQ ZBTB16 ZC3H15
